Paper: PMC7294116
Source: Rummagene, which extracts columns of genes from supplementary tables. Genes are given as human symbols even where the study used another organism, and not in the table's order.

Column: JCMM-24-6015.nxml--TF_symbol
Caption: with oe‐HAND2‐AS1 and the mRNA expression of HAND2 was determined. As shown in Figure **3**  The potential transcription factors and downstream target genes that predicted to be bound with HAND2‐AS1, by LncMAPVPS13CETS1ABHD2RBM43RFX3GPRASP1LPIN2SNTB1C16orf74
Genes (6): REST, E2F4, TAF1, TCF12, EP300, RXRA

Column: JCMM-24-6015.nxml--Gene_symbol
Genes (9): ABHD2, LPIN2, VPS13C, RFX3, SNTB1, ETS1, GPRASP1, RBM43, CLMB
